Paper: PMC8060434
Gene lists read by software from the paper's tables and supplementary files (Rummagene). Names were converted to human gene symbols, whatever the organism studied; row order is not kept.

Column: Table_1.DOCX-0-Gene
Caption: the MOCS3 c.325C>G. All the segregated variants of this case were listed in the **Supplementary Table 1**  Click here for additional data file
Genes (9): S100A14, PHKB, NEU2, MUC12, PRAMEF17, HYI, PRR21, SZT2, MOCS3
